Source: Rummagene, which extracts columns of genes from supplementary tables. Genes are given as human symbols even where the study used another organism, and not in the table's order.

Genes (5): IL3RA, CTLA4, IDO1, CD33, CD274
Column: ijms-18-01660.nxml--Target
Caption: currently ongoing (ClinicalTrials.gov Identifier: NCT02520427). Several other trials targeting CD33 are actively recruiting patients (**Table 1**)  Immune-based therapeutic concepts under active development for the treatment of AMLCD33CD123PD-L1PD-1CTLA-4IDO

Paper: PMC5578050
